Gene lists read by software from the paper's tables and supplementary files (Rummagene). Names were converted to human gene symbols, whatever the organism studied; row order is not kept.

Genes (7): MMP13 MMP3 TIMP1 GAPDH MMP9 TIMP3 ADAMTS5
Column: 10.1177_1947603511407484.nxml--Gene_Name
Caption: sample, along with the primer pairs for detecting the target transcript as listed in **Table 1**  Primer Sets for Real-Time PCR Used in the mRNA Expression ExperimentsGAPDHADAMTS-4ADAMTS-5MMP-1MMP-3MMP-9MMP-13TIMP-1TIMP-2TIMP-3

Paper: PMC3203026
